Paper: PMC3600027 (part 3 of 3)
Source: Rummagene, which extracts columns of genes from supplementary tables. Genes are given as human symbols even where the study used another organism, and not in the table's order.

Column: 1471-2164-14-165-S3.xls-Deletions-Downstream_Gene_1
Caption: insertion, chromosomal translocations or inversions were observed in 8% of all mate pairs (range **3**)  Additional file 3Rearrangements detected in mate pair sequencing  Click here for file
Genes (275): PSMD7, GGACT, DOCK6, HFM1, ANO1, NLGN4X, GRM7, CCL2, PLEKHB1, TRIB2, DDO, HACE1, SLIT2, IRF2BP2, NXNL2, MTAP, POPDC2, GATB, MARCHF4, CSF3, ERAL1, UST, KCNK5, SLC13A2, EPHA7, STON1-GTF2A1L, RAB6B, IPO8, JARID2, EPB41L3, ZFAT, HAS2, KYNU, PLAAT1, MSC, DMRTA1, DSPP, RERGL, COG6, SIPA1L2, UCMA, ISX, SCN2A, FABP5, SYCP3, CACNA1C, SOX9, PRKCA, SOWAHD, PRDM14, TMEM167A, COX7B, DPT, YAE1, HPRT1, IAPP, COL6A1, PTGER4, SLC36A1, ARMC3, ZNF346, SEC23A, TGFA, RUNX3, EGFR, GAS6, KRTAP5-7, LRRTM4, FCRL5, GNAL, VSTM2A, ARHGEF26, FREM2, IWS1, CWF19L2, ERBIN, SHC4, ELOVL4, RPS29, MARCKS, SLC36A4, DHRSX, ITPR2, NR5A2, PCSK5, BIN1, KBTBD8, OR6Y1, ZNF536, HEATR4, TNS3, CDH6, ZCRB1, PLPP3, GYG1, ZNF528, WDR4, MYBL2, IMPACT, RAD23B, SLC39A10, IRAK3, PLD1, PLK2, COMMD2, NMUR2, P2RY8, DAOA, EDARADD, ERCC4, PRR16, ATOH1, GRIK2, GRID2, TPO, MYO16, IL18R1, ANO2, TBX18, SOD1, AKR1E2, EFHB, FHIP1A, SFRP1, COL8A1, ACTL7B, LRRC4C, RPE65, HAL, API5, DLX1, UBE2E2, SLC39A11, GULP1, SPIN1, KLHL5, KAZN, TTC24, WAC, SLC25A17, PID1, LANCL2, LMO3, LGR5, ADGRB3, CCDC54, PUS7L, SYT9, GABRA2, ADGRG4, STRAP, OGFRL1, TP53INP2, KCTD3, STMP1, CD5, MMAA, SYN2, EML4, ADGRL3, CDH11, SPACA9, PDE3A, FAM114A2, GSDMC, SLC25A40, WDSUB1, TM4SF1, GHR, FAT3, ASIP, TAFA2, NAF1, ADAM29, EFR3A, STK26, SOSTDC1, VASH2, ADCY1, ZNF100, TOX3, LUZP2, FAM76B, PYHIN1, KLK5, SI, HEPHL1, ABI1, HCN1, CLDN1, CCDC91, SQOR, PPP1R17, NEDD1, SPIN4, TMEM106B, VIP, CDC6, AFF3, NEUROD2, FAM227B, ST8SIA2, CUBN, LRFN5, SEL1L, CRIM1, SLC17A3, SMC5, PRUNE2, VPS13C, NKX2-4, POU4F1, IPMK, CDIN1, PAH, INTS13, PFKP, ELAVL2, NPHS2, USP25, CALML4, SORCS1, RUNX1T1, NFATC1, NPAS2, DCANP1, ZPLD1, PPP2R2D, OLIG3, ACO1, VWC2, TENM2, NR4A2, UBASH3B, XRCC2, SETDB2, EPHA4, SMC2, ITPRID1, LRP6, NTF3, FOXD3, SLC2A11, GNS, LIAT1, ATP5IF1, PCDH10, ST3GAL6, CADM2, ZBTB21, SLC25A36, FADD, LPP, TF, CLVS2, SEC61G, PTGER3, CBLB, ACTR2, TUSC1, TSLIG2, CNOT2, EPHA3, ZPBP, THBS2, CD96, IPO5, CXCL12, DRD1, REG3G, HSF2, HNMT, FLRT2, CCDC152, FAM47A

Column: 1471-2164-14-165-S3.xls-Inversions-NameA
Caption: insertion, chromosomal translocations or inversions were observed in 8% of all mate pairs (range **3**)  Additional file 3Rearrangements detected in mate pair sequencing  Click here for file
Genes (103): KIF3B, KDM3B, LRIT1, BCL2L14, NPR2, PPP4R4, RASA1, METAP1D, DLG2, CDKAL1, PALM2AKAP2, ETS1, BMAL2, TBC1D5, CFAP221, PYROXD1, ANO3, UBR4, ARB2A, PTEN, ERBB2, SLC17A5, LASP1, SLC20A1, IGF2BP3, ASIC2, IARS2, TDG, LANCL2, PKHD1L1, VPS26A, GRIK1, AGBL4, UVRAG, RETREG1, BAG4, PLEKHA6, APP, GABRR1, DST, AMBRA1, SLC1A1, TRIO, BBX, INSYN1, UTRN, RBMS1, PTPRG, WIPF2, BEST1, PTPRO, MOB2, MED24, TGFBR3, OR8U8, ECPAS, TCF12, ZFP82, PTPRF, GRIA1, CLIC6, NMNAT3, BCO2, CMPK1, RAB3GAP1, TSPAN18, SLC22A16, ATG7, YWHAZ, AIG1, CCNT2, CHN1, KIAA1217, MAN1A2, MACROD2, ITGA9, TBC1D9, ANKRD44, HSD17B12, ZNF536, BTG4, GRHL2, LMNA, TNIK, STYK1, PIK3C2G, CPA3, PTPRD, FTO, YBX3, FBXL20, CPNE8, RFX3, OSBPL6, TBX15, EPS8, GLS, IKZF3, MECOM, NELL2, IL33R, SSR2, TESPA1

Column: 1471-2164-14-165-S3.xls-Inversions-NameB
Caption: insertion, chromosomal translocations or inversions were observed in 8% of all mate pairs (range **3**)  Additional file 3Rearrangements detected in mate pair sequencing  Click here for file
Genes (88): GLS, CFAP221, RAB3GAP1, RASA2, SKAP1, AGBL4, P2RY2, BMAL2, FAM221B, RAB3GAP2, TGFBR3, TRIO, VPS26A, TNIK, SLCO1A2, SLC22A16, PTEN, CD47, KIAA1217, AMBRA1, CLTC, DSCAM, HTRA1, PMF1, METTL13, ASXL1, MACROD2, RGR, SPICE1, RBMS1, SHANK2, UVRAG, MYH9, GRIA1, ARB2A, ERBB2, ATG7, FTO, ZNF536, BAG4, RGS17, RFX3, ZFP82, WIPF2, CLIC6, GRHL2, NMNAT3, FAM168A, RUNX1, CHN1, DST, PTPRD, PPP4R4, SPATA6L, TBX15, CADPS, IL33R, GABRR1, EBAG9, FBXL20, CPA3, PREP, GSG1L, LINGO4, ECPAS, NELL2, PALM2AKAP2, SNX31, ANO3, UBR4, ETS1, ITPR2, GRIK1, PDZRN4, LANCL2, UTRN, DERA, IKZF3, C4BPA, KDM3B, PTPRF, RASA1, PRICKLE1, BCO2, BBX, MADD, RAB6A, TBC1D9

Column: 1471-2164-14-165-S3.xls-Inversions-Upstream_Gene
Caption: insertion, chromosomal translocations or inversions were observed in 8% of all mate pairs (range **3**)  Additional file 3Rearrangements detected in mate pair sequencing  Click here for file
Genes (198): NAB1, GRB7, NEBL, HS3ST4, CCNE1, RBP1, EEF1A1, APOB, CAPZA3, MSMP, POM121L12, CELF2, MAX, MEX3C, DDX60L, MECOM, CD82, CSMD1, CYYR1, PFDN1, ZNF664, ETV6, CSNK1A1L, ZFP14, ALG10B, TMEM158, SCTR, RETREG1, KCNV1, NFASC, TLR4, JAG1, STK38L, PALM2AKAP2, PGAP1, SMC5, NRP1, HIVEP2, DRD1, PSMD6, ALLC, RERGL, IL33R, RAPGEFL1, GOLT1A, DGAT2, STX11, SYT13, IAPP, CCL1, CD276, RORA, FERD3L, FZD4, UCP1, LRIT2, KCNA5, GABPA, VTCN1, KNTC1, ACSM4, ARL4C, ACTR2, ARHGEF2, ZNF35, C4orf33, SRGN, FLRT3, MCHR2, DDO, APP, DYRK2, CTTN, EGFR, ADCK1, TMTC1, PTPRO, BHLHE41, OR8U3, CHRM4, RPGRIP1L, WDR11, ARHGAP20, POU5F2, CHRNA1, MALSU1, POPDC3, PACS1, RNF19A, ITGB6, HAT1, IFFO2, TEX12, MUC21, KLHL42, COX7C, KLF12, BNIP2, STYK1, ZPLD1, TRPS1, ISL1, TFEC, BLID, ADAMTS5, CHSY3, PM20D2, NEDD1, RBM45, POFUT1, MBOAT1, FCHSD2, PSMD3, ACMSD, KLLN, PABPC1, PTPRD, AEBP2, DENND1B, ACTRT1, AUTS2, NCAM2, TMEM74, ETS1, ADAMTS9, SSPN, ENY2, POU2AF1, LMO3, FAM53C, IFTAP, FAM168A, DLG2, SOX4, SPAG17, SEMA3C, TDRKH, E2F3, GNG12, MYEOV, RAB3IL1, PGAP3, MUCL1, LRRC4C, DGAT2L6, ARHGDIB, GRM7, HYI, NAMPT, NMUR2, ZWINT, URI1, HIVEP3, BEND5, YPEL2, MAGOHB, CPB1, CCDC54, COL22A1, ARL5B, CBLB, FGF3, ASIC2, RCAN1, CHCHD5, MAP3K19, TBC1D5, TMEM117, IFI27L2, NPAS4, DST, FGF9, LYPLAL1, CHST1, EMX2, GOLIM4, KRTAP5-2, S1PR1, MEX3A, KCNJ2, UQCC6, MUC15, TNP1, CCDC91, ZNF717, OBI1, RERG, OR2K2, LSM1, VAMP4, DNAH5, HDGFL1, PUM3, OTUD1, FHIT, STIL, INSC, HRH1

Column: 1471-2164-14-165-S3.xls-Inversions-Downstream_Gene
Caption: insertion, chromosomal translocations or inversions were observed in 8% of all mate pairs (range **3**)  Additional file 3Rearrangements detected in mate pair sequencing  Click here for file
Genes (194): HINT1, GUCA2B, SLC5A12, CDK19, SGCG, ELAVL4, CXADR, KCNK9, MN1, GLT8D2, SPAG8, CDC6, VOPP1, LRP6, MCPH1, HGF, KRTAP5-3, CYYR1, CD109, ALCAM, PREP, ZNF566, LARS2, ZRANB3, MAGI1, ANO1, LRRC4C, NRXN3, DIRAS3, TMEM177, DCC, API5, RERGL, STAT1, SMCO2, CCND1, DLX1, RNLS, SOX11, CLSTN2, NTF3, PALLD, MAP3K19, TENT5C, ANKRD46, BTBD3, SIM1, SOX4, NEUROD4, ZNF536, URI1, HCAR2, PTHLH, IPO8, AWAT1, ALKBH3, RAB11FIP2, HARBI1, TMEM126B, RFLNA, KIAA0825, OTULINL, SSPN, IPMK, PALM2AKAP2, KLC2, KLHL29, KLF9, ROBO2, TBC1D21, REEP2, TNIK, SHANK2, PLEKHA5, PDE6H, STRAP, FOXE3, EBAG9, PTS, KIAA1217, SOX9, BEND6, KHDRBS2, TRHR, HBEGF, FAM114A2, GALNT17, EIF3H, RAB3GAP2, ZNF706, SMARCA1, WARS2, MRPL11, EMC1, BRDT, SPRED2, GRIA1, RBM26, GLIS3, OSBPL6, RECQL, NCALD, POSTN, THRA, RNF150, ZPBP2, CTDSPL, METTL13, OLFM3, GABRR2, VSTM2A, TYRP1, C16orf82, DHX40, SH3BP4, TNS1, DBX2, NR5A2, PRICKLE2, PARD3, TANK, SEMA4A, CCL2, MED1, USP6NL, POLR1F, TES, ZNF483, PELO, VPS13C, ADAT2, VGLL4, DDHD2, CD163L1, SHCBP1, ITPR2, P2RY2, IL18R1, FBXO47, PCDH10, IRX3, EPM2A, SATB1, CHST1, NRSN1, KIF16B, IKZF3, UBASH3B, IFNG, SLC30A10, MYO10, GYG1, SOX6, KDM4A, OR5M9, C1orf53, PLCZ1, ADAMTS1, TAS2R7, E2F3, PLEKHB1, LINGO4, TMEM135, CNTN2, PLXDC2, CKAP2L, YBX3, SFXN1, FLI1, SUPV3L1, WNT11, PTPRO, CCNH, RIN2, SPATA6L, CSF3, FTH1, KIF21A, ATF2, FGFR2, FOXB1, SF3B1, PDE3A, POU2AF2, MIEN1, ZNF502, ASXL1, CSMD3, UBQLN4, TP53I11, NKX6-1, FAR2, SERPINA10, RGR

Column: 1471-2164-14-165-S3.xls-Inversions-Upstream_Gene_1
Caption: insertion, chromosomal translocations or inversions were observed in 8% of all mate pairs (range **3**)  Additional file 3Rearrangements detected in mate pair sequencing  Click here for file
Genes (197): AUTS2, VSTM5, NEDD1, DNAH5, SMC5, ITGB6, PACS1, FGF9, ZFP14, ADCK1, DDX47, TRPS1, KNTC1, JAG1, BEND5, PRICKLE1, CCDC91, NEBL, SCTR, LYPLAL1, HIVEP3, KIRREL3, ADAMTS5, PFDN1, POPDC3, TENT5C, AWAT1, KCNK9, NR1H3, TMTC1, SEMA3C, AACS, PCP4, CNTN1, NCAM2, SRGN, SPAG17, EGFR, MYEOV, UCP1, CDH10, ANKRD46, EMX2, ZPLD1, POU5F2, CHRNA1, PSMD3, SLC19A1, URI1, C4orf33, FERD3L, TNP1, TDRKH, NMUR2, RBM4, GRB7, MBOAT1, NRP1, HINT2, PGAP3, FOXD2, CSNK1A1L, KLLN, GNG12, ARMS2, PDE6H, CCNT2, SSPN, LRRC28, MTRF1L, NADSYN1, TRHR, APP, MUC15, KCNJ2, C4BPB, NAMPT, HAND1, TEX12, GRM7, MUC21, RPGRIP1L, NR1D1, ZBTB38, MAP3K19, INSYN1, IFI27L2, COL22A1, LRIT1, ARL5B, ETS1, DGAT2, PTPRD, OTUD1, PM20D2, KCNA5, PUM3, PKHD1L1, ASCL1, RBP1, PSMD6, KATNIP, ACTRT1, MEX3C, IFFO2, S1PR1, TMEM117, APOB, FZD4, DRD1, DST, FCHSD2, SLC20A1, NFASC, SEC61G, HDGFL1, FAM53C, BOLL, PTHLH, OR2K2, FEZF2, AEBP2, CCNE1, COX7C, KLF12, ERGIC2, ARL4C, OBI1, CPT1A, RAPGEFL1, ZWINT, RELT, ASXL1, SLCO1B1, MAX, APOL1, IFTAP, IGF2BP3, STK38L, SLC1A1, CCL1, PALM2AKAP2, CPB1, ZNF664, ACTR2, CHSY3, CTTN, TMEM158, CSMD1, TFEC, CHRM4, HYI, MIEN1, BLID, CFAP54, DDX60L, TESPA1, SSR2, ETNK1, VAMP4, FLRT3, HRH1, SHANK2, CAPZA3, GOLIM4, SPTBN2, FAM168A, CFAP44, SORL1, PLEKHA3, ADAMTS9, POM121L12, ZNF35, IL33R, LSM1, SASH1, PLEKHB1, DDO, STRAP, STX11, TBC1D5, UCP3, SNX18, NAB1, TLR4, B4GALNT2, CCDC54, CELF2, INSC, RCAN1, SOX4, DENND1B, FOXB1, DHX40, KCNV1, ALLC, SLC25A44

Column: 1471-2164-14-165-S3.xls-Inversions-Downstream_Gene_1
Caption: insertion, chromosomal translocations or inversions were observed in 8% of all mate pairs (range **3**)  Additional file 3Rearrangements detected in mate pair sequencing  Click here for file
Genes (189): UBQLN4, PLPP6, OLFM3, GABRR2, SFXN1, KLF9, SATB1, ADAMTS20, NKX6-1, SHANK2, UTRN, TTN, BRDT, ELAVL4, FLI1, GLIS3, DMBT1, SPRED2, GYG1, IRX3, CCDC91, HBEGF, CCNH, TXN2, MSL1, NOL4L, EPM2A, ANXA2, DCC, GNGT2, NTF3, TNS1, SGCG, C2CD3, ESM1, SMCO2, UBASH3B, SLC5A12, CDH9, SERPINA10, DDHD2, GUCA2B, RBM4B, URI1, C1orf53, OVCH1, WNT11, PCDH10, SH3BP4, ZPBP2, REEP2, FAM114A2, MAGI1, PTRH2, SOX11, RNF150, PARD3, DHCR7, OPRM1, P2RY6, KIAA0825, TYRP1, HGF, TES, NEDD1, VGLL4, CDK19, ZNF566, HARBI1, CDC6, MYBPC3, GDAP2, TNIK, SLC15A5, WARS2, EIF3H, XPO6, ETS1, PDE3A, GALNT17, POLR1F, RERG, CCND1, ATF2, RFLNA, CYYR1, MRPL21, TANK, CXADR, RAB11FIP2, KCNK9, STAT1, PRICKLE2, MIEN1, EGFR, DNM3, HINT1, PLXDC2, IPO8, MAP3K19, RNLS, PLEKHB1, SYBU, KDM4A, TRAPPC9, NRXN3, LARP1, ZNF536, SOX6, SMARCA1, KIAA1217, ALCAM, TMEM8B, PCBP3, KHDRBS2, ZNF483, PTS, CCSER2, RNF7, IPMK, BEND6, C12orf42, DBX2, CD55, NEUROD4, TMEM177, PALLD, INTS13, KLHL29, NRSN1, RBM26, NR5A2, NCALD, SHCBP1, KIF16B, TMEM132B, PALM2AKAP2, OTULINL, RORC, UST, TMEM135, PLCL1, IFT57, SOX9, EMC1, MED1, CSMD3, PABPC1, PRL, MEF2A, BGLAP, LARS2, SLC30A10, USP6NL, GRB7, HOXB1, ZRANB3, BTBD3, MRPL48, HCAR2, P2RY4, FAR2, RIN2, CSF3, IL18R1, SIDT1, E2F3, LRRC4C, VOPP1, SOX5, SUPV3L1, TLE3, KRTAP5-7, CNTN2, PRDM1, TBC1D21, POSTN, MCPH1, IAPP, TOP6BL, HEPHL1, ZNF502, CLSTN2, CKAP2L, PLEKHA5, NUDCD1, DIRAS3, KLC2, PDZRN4

Column: 1471-2164-14-165-S3.xls-Translocations-NameA
Caption: insertion, chromosomal translocations or inversions were observed in 8% of all mate pairs (range **3**)  Additional file 3Rearrangements detected in mate pair sequencing  Click here for file
Genes (98): MS4A4A, PFKM, NUCB2, PLAAT2, ADRA1B, SNX32, MAN1A1, DDX10, DHFR, TSPAN18, CDC27, RAB11A, CAPRIN2, AHCTF1, SLCO1A2, CD96, FANK1, CCDC171, DLG2, CCS, THSD4, VPS13B, CYRIB, LPP, CACNA2D1, RYR2, STX3, DAAM2, SLC44A5, DPP10, KDM4C, PLEKHA7, SLCO5A1, DHX8, MED12L, CBX3, KCNIP1, CORIN, PRDM11, EVC2, RPTOR, SMARCC1, LRRTM4, NAA40, ROBO1, HFM1, C2CD3, MAD1L1, PDE11A, ACOT13, SPRED2, NOX4, FCHSD2, ANO1, DCAF6, LRRC4C, MARCHF11, KIAA0825, PLEK2, DSTYK, HMGA1, FRG1, NDUFS4, PCMTD1, ENOX1, RBMS2, ST8SIA1, PPM1E, NEO1, ZNF717, BTRC, CDH12, MEGF11, IGSF3, ASNS, PGBD5, ANKRD36B, ADAM10, PDZRN4, RAB3GAP1, SPCS2, ARHGEF17, AK2, SH3RF3, FAM168A, RORA, SENP5, KMT2C, KIF5C, FREM1, PDE3A, UNC45B, PLCXD3, ANKRD30BL, CTNNA2, PLAAT5, ANKRD36, TOP6BL

Column: 1471-2164-14-165-S3.xls-Translocations-NameB
Caption: insertion, chromosomal translocations or inversions were observed in 8% of all mate pairs (range **3**)  Additional file 3Rearrangements detected in mate pair sequencing  Click here for file
Genes (106): CASC3, VPS13B, TPH2, ANKRD36B, ARFGEF2, RFX2, ZNF329, UBE2G2, PLEKHA5, NRXN3, DHFR, CACNA1B, PCBD2, SLC24A2, FOCAD, GRB7, SVIL, ZNF664, KMT2C, PIK3C2G, SH2B3, KANK1, FRG1, LRBA, MRPS35, ANKRD30BL, PGAP3, ZPBP2, BAGE5, ASIC2, TM7SF3, WIPF2, APP, CLTC, MGST1, ZNF536, IGF2BP3, KIAA0825, CCNY, P2RX6, SENP5, SVOPL, MED24, EYS, ACSS3, TMPRSS15, PDE3A, MED1, UNC45B, ITPR2, NUP205, ENOX2, RBMX, DSCAM, MYH9, KIF5C, MAN1A1, CLDN14, PYY, CNTNAP4, GEMIN5, SYN3, SLCO5A1, SLC9B1, TTC28, MYO1D, CORIN, BTBD10, SOX5, RXFP2, JMJD1C, ANKRD36, NEUROD2, BMAL2, TSNAXIP1, ADAMTS6, FSIP1, HYDIN, LRP1B, KSR1, DLG2, IKZF3, CDC27, ETS1, CDYL, RCAN1, TMEM128, SET, RERG, TSC22D1, MAP2K3, ARHGAP5, SKA3, RUNX1, PPFIBP1, ERBB2, HAUS6, FAR2, TYRO3, AP1B1, EPHA5, CCDC32, PDZRN4, SSPN, SGCD, PRR4

Column: 1471-2164-14-165-S3.xls-Translocations-Upstream_Gene
Caption: insertion, chromosomal translocations or inversions were observed in 8% of all mate pairs (range **3**)  Additional file 3Rearrangements detected in mate pair sequencing  Click here for file
Genes (213): CLDN12, CACNA1B, TDP2, UCP2, SLCO1B1, UCP3, POU5F2, XPO1, MTR, TRMT11, LMO4, PAK1, SENP1, NOX4, ATG16L2, SH3GLB1, CCDC74A, AMPD3, CRY1, OR4C16, TGFB2, MS4A6A, CARTPT, CD58, RBBP5, RNF19B, LMO3, MYEOV, CD82, SLC35C1, MRGPRD, PRSS58, OR10V1, MAP3K19, LRRTM1, DLG2, POTEA, RAB11A, GALNT2, NRG1, LHX8, CCDC87, KHDRBS3, PPIAL4E, WDR74, KIF6, ALG10, PABPC4L, PDE6H, SLC8A1, PLAAT4, FGF14, PXDNL, GLS2, PCDH7, HNRNPA2B1, VSTM2A, POTEC, ESD, OR13J1, EPHA3, PCDH20, STX18, FGF3, PIK3C2A, FBXL7, KCNMB1, TEKT4, OTOL1, MRGPRF, OR4C3, DSE, RGS17, SNX16, CHL1, SPTBN2, RAD51C, PLCL1, RBFOX1, ZNF92, TRIM43, TSKU, MPDZ, TP53TG3, CER1, SLITRK1, GCFC2, ZP4, PROKR1, LRRC4C, SMCHD1, TPK1, DNAJC15, EXPH5, CTTN, EIF2S1, CDKN2B, CNTN1, CREBL2, SLC22A10, EPHA5, PDE11A, DHX32, PAK2, GABBR2, ANKRD36, GSDMC, NECTIN3, RBM15, DUSP16, PGBD2, RPRML, RNASEH2C, GPNMB, C6, TRIM52, ATP10D, PREP, TRIML1, KCTD16, OR4A5, ANKRD30BL, TRIB1, HGF, IFTAP, FST, CMAS, OR4C45, AEBP2, NLE1, TGIF2LX, RCOR2, TYR, NPTX1, ABCC9, NBPF15, FRG2C, NBPF11, SH3RF1, FAHD2B, VPS13B, CWH43, ZNF644, TENM4, ADPGK, AASS, IPO8, ALLC, POM121L12, CHST1, PRAMEF14, OR4C46, GRM4, MPC2, ZNF717, SPATA31A7, GLDC, ACTR3, P2RY6, OR4A47, GALNT11, OR14A16, ANKRD34B, ICE2, C11orf58, CSPG5, CHD1, BNIP2, DENND4A, EPC2, NXPH1, OVOL1, TACSTD2, TANK, ZNF716, SULF1, OR5AK2, AJAP1, CDCP1, SEC61G, SPAG17, PSMD3, RORA, C4orf33, MSTO1, HCN1, LEP, PSIP1, BPNT2, GRIK2, MSX2, PCDH15, CCNE1, DPH5, P2RY12, NPEPPS, CSNK1G3, TP53BP2, XRRA1, ROBO2, SLC22A9, TMEM38B, OR4Q3, DIPK2A, RELT, ELFN1, ACTR2, ZNF692, THAP12, MTIF3, TAC1, ST8SIA1, FRG1

Column: 1471-2164-14-165-S3.xls-Translocations-Downstream_Gene
Caption: insertion, chromosomal translocations or inversions were observed in 8% of all mate pairs (range **3**)  Additional file 3Rearrangements detected in mate pair sequencing  Click here for file
Genes (216): ZRANB3, LYPLAL1, CALHM6, OR11L1, DCUN1D4, GPR161, POLL, TPCN2, MYSM1, FOXD4L5, TPP2, PLEKHG4B, CREBL2, DIS3L, S1PR1, TMEM229B, TPRG1, HCN4, PRDM1, CDH12, DHX30, SLF1, AK2, CSF3, FADD, PLOD2, PABPC5, FRG2C, PRSS1, SMIM29, SELENOF, PKN2, GABRP, NCR3LG1, P2RY2, RBM14, DMRTA1, NCBP2, PCLO, SHANK2, NKX6-1, SI, RCE1, ETV4, ANKS6, LRATD2, ARAP2, TUBB8, ADAM12, MARCHF11, NFIB, FAM110B, SEPTIN10, CCND1, RALYL, TP53I11, RERGL, DRD1, SEC61G, LRRC55, PSMD14, EMB, ERBB4, DNAH5, ZNG1B, TRIM37, SLITRK6, YY1AP1, SLC22A9, C11orf87, COX5B, REG3G, NEO1, NECTIN3, SLCO1C1, KPNB1, TRIM48, SATB2, ZWINT, KIF2A, TMEM114, FEZF1, PLEKHB1, ZNF608, NEK1, MRGPRF, UCP3, RBM45, MAL, TBC1D32, PKDCC, KDM4C, PGBD2, ANO1, API5, ANKRD36B, NBPF15, HACE1, ARL15, MEIS1, ZNF462, NFXL1, ANKRD30B, GBE1, TBX15, WSB1, PRAMEF18, C2CD5, FAM161A, HTR2A, RELT, EMSY, URI1, LRRC4C, ZNF717, MRM2, ASB8, CENPC, GSDMC, OPRM1, IGSF10, ZBED2, TEKT4, FBXO28, FAM181B, BNC2, GPR19, EGFR, ST18, LNX2, MAP1B, ASAP1, EVC, NPHP4, CDC7, FRG2, FAM135B, IAPP, CENPW, PROS1, FOLH1, ACADM, RPS13, MSX1, PCDH10, ARHGAP25, OR4C46, CNTNAP2, TSPAN11, COX8A, ZNF622, RNF141, CFL1, FOXB1, FRG1, KHDRBS2, TPTE, COG2, CMAS, CCDC122, PRDM14, PDZRN4, CNTN6, DDX18, TMEM126B, OR4A47, POFUT3, GPR39, AQP11, LGALS12, PRMT6, ANKRD30BL, CRY2, MEGF11, EMILIN2, ROBO2, ABTB3, MINDY2, ALG10B, SOX11, VPS13C, SLC16A4, C6orf62, RERG, PPME1, TMCC2, PRELID2, MSH3, OR4M1, SYT13, NR2E3, MS4A6E, MALSU1, TMEM158, MYL4, PLAAT3, ZNF695, OR4C11, MOCS1, PCDH18, SNX10, SNX32, ACER3, CHMP6, CDK14, SLC39A10, NEU3, EPHA6, TTC1, RBM28, LRRTM4, OR4C45, HRCT1, ATP5F1B, MRPL16, ZNF595

Column: 1471-2164-14-165-S3.xls-Translocations-Upstream_Gene_1
Caption: insertion, chromosomal translocations or inversions were observed in 8% of all mate pairs (range **3**)  Additional file 3Rearrangements detected in mate pair sequencing  Click here for file
Genes (213): URI1, RCAN1, PSMD3, MALSU1, CDH19, SNX16, CISD2, ZNF92, RERGL, FOXD4L4, TPTE, DCLK2, TAS2R9, BHLHE41, CCDC74A, KIF4B, KRT10, SRD5A2, CNTNAP4, THRB, NAALADL2, RRAGA, HCN1, TECRL, TERF2IP, EPHA3, POM121L12, CDK5R1, MINDY3, RPRML, FAM170B, CHL1, PPY, PLET1, TRIM43, ABI1, RPAP1, RAB15, FZD8, TRIM24, NOVA1, RAB18, TANK, DCAF12L2, ADCK1, CDKN2B, HTR1B, BMAL1, POU5F2, PHF3, FBXL20, GALNT11, ZNF717, SLC24A2, CYYR1, ALG10, OR4C46, TENM4, PTPRA, LRRC4C, CDK12, THBS1, MAP2K6, MYO16, FBXO7, TMTC1, CCDC92, PTHLH, FRG2, ETS1, APOL1, WSB1, HAND1, SLC15A5, ZNF516, PCP4, MIEN1, PHETA1, MGST1, AACS, SLC16A7, CDH9, RANBP10, GRB7, SBK1, IGSF10, CLDN17, CNOT8, GTF2IRD1, FAHD2B, EPC2, SPATA31A7, POTEA, KCNV1, SLC19A1, PNMT, NLE1, FGFR1OP2, SMCHD1, SEC61G, KLHL42, CLDN14, AMPD3, UQCRFS1, ZSCAN18, PRODH, NATD1, DYNC2I2, OR4A47, ZNF285, SOX9, RRN3, VPS13B, RAPGEFL1, ANKRD36, NCAM2, CCDC91, LMO3, PRR4, DUSP22, CREM, RBMX2, LRRC3B, ANKRD30BL, OTOP1, NR1D1, C22orf42, FAABTP, SULF1, ASIC2, RPSA2, TEKT4, PPFIBP1, UGT2B28, KRTAP10-12, ACER2, PRIM2, TGS1, TXNDC15, CHODL, TMEM106A, STS, NXPH2, BAGE, NEUROD2, AR, SPATA31A6, SPRY3, ZNF229, DNAJB5, OR6C75, ZNG1E, PPFIA2, PDE6H, STK38L, IFTAP, NEDD1, ATP4A, OR6C3, OR11H1, RPIA, TGIF2LY, PREX1, MSL1, ANKRD34B, IKZF3, RERG, XYLT1, VAC14, DLG2, FAM204A, B3GLCT, DHX40, ZXDA, DOCK8, CNOT4, ZNF337, SSPN, PAK2, TEX26, PLEKHA5, PGAP3, NID2, FOXD4L5, CWH43, ADAMTS18, PRSS27, CACNA1B, DMRTA1, TSC22D1, GABPA, REP15, CNTN1, SPACA3, ATP10D, TRIML1, CFAP95, SAP18, TP53TG3, RANBP3, IL7, PNMA5, EPHA5, AEBP2, TDRD3, ZNF267, PEX39, L1CAM, PRMT2, ARHGEF6, CWC27, ECI2, ZNF716

Column: 1471-2164-14-165-S3.xls-Translocations-Downstream_Gene_1
Caption: insertion, chromosomal translocations or inversions were observed in 8% of all mate pairs (range **3**)  Additional file 3Rearrangements detected in mate pair sequencing  Click here for file
Genes (212): PPFIA2, LARP1, CYYR1, IRF4, ALG10B, MSH3, AEBP2, GPR176, LYAR, FLI1, IKZF3, RABL2A, UGT2B4, PSMD14, CNTNAP4, KCNJ15, FOXD4L5, ANKRD30A, HAUS5, ERBB2, CNTN6, OR4A5, VCX, PTER, EIF3CL, VSTM2B, C8orf33, FOLH1, NEK10, INTS13, PPP1R1B, FRG2, CCDC59, CENPK, PROS1, RALYL, MAB21L2, NAGS, PDZRN4, MLLT3, NCAM1, HEMK2, ZNF229, RAB21, ACSBG2, OR11H12, TMEM132B, GNRH2, IGLL1, AKAP6, CDH6, GTF2I, DSEL, OR6C65, TMEM98, TP53TG3B, LRRC4C, ATP6V0A4, PTH, TRIM48, KANK1, TBL1XR1, RARB, RAPGEFL1, CCL2, LGALS9, SPATA31G1, ROCK1, MRPL57, PNMA3, MYC, COX5B, TEKT4, NCBP2, CHEK2, EGFR, OPHN1, POTED, DMRTA1, MRPL22, CLIC6, PTGDR, POLR3K, FAR2, CLDN8, MPV17L, DCAF12L1, LMO3, MYL4, NFXL1, SLF1, RNF141, CMTR2, KCNJ16, EMILIN2, ERGIC2, MEMO1, MAMDC2, BAGE, PLCZ1, PKN3, PTHLH, PHYHIPL, PTPRO, PCBP3, TAS2R10, CCT8L2, IPO8, OR6C75, IRAK1BP1, ELAVL2, MAL, AADACL2, ZNF274, ZNF236, PLEKHG4B, ATXN2, RFLNA, EYS, SLC7A4, ARHGAP36, CENPT, MGA, GSDMB, NUDT7, RPP40, ADAMTS1, HACD4, FNTB, SLC9B2, CCNY, ZNF595, ITPR2, RFPL2, API5, CCDC91, IRS2, PPP1R2B, ROBO2, EYA4, CDK12, THRA, FOXG1, SLC39A11, MIEN1, WSB1, DEFB115, ZPBP2, EMB, BAGE5, CSF3, VAMP7, PRDM14, CSMD3, SUMO3, FAM20C, CATSPER3, MSL1, MED21, FOXD4L4, PCDH11Y, ANKRD30BL, NUFIP1, TPTE, NRXN3, RERGL, TMEM273, AVPR2, TIMP3, CSE1L, LYN, SEMA6D, PTCHD3, TAFA2, ZNF180, SPRY3, SPIN4, FAM181B, TMEM126B, TMEM132C, COPRS, STMN2, HSPH1, KHDRBS2, DCUN1D4, MN1, MON1B, TBC1D32, HYDIN, ZNF254, MKX, REP15, CXADR, CENPC, PTRH2, CDC6, TXN2, OR4M2, KYNU, RPUSD2, GPR39, SIM2, KCNJ12, KRT12, SMCO2, ANKRD36B, PCDH20, PTCRA, PRH1, PRLHR, SLCO1C1, STMP1
